Paper: PMC6834455
Source: Rummagene, which extracts columns of genes from supplementary tables. Genes are given as human symbols even where the study used another organism, and not in the table's order.

Column: 2432-261X-3-0277.nxml--Unnamed_0
Caption: PSSC (Table 3) and correlations with the PBG and AOL (**Table 4**)  Correlations between PSSC at C5 and C6 and PBG and AOL in Both GroupsrPBGC4C5C6C7AOL
Genes (5): C3 C4A C5 C6 C7
